Paper: PMC5310279
Source: Rummagene, which extracts columns of genes from supplementary tables. Genes are given as human symbols even where the study used another organism, and not in the table's order.

Column: 12864_2016_Article_3256.nxml--Key_genes
Caption: Table **3**  Model fitting results for strategy (A) CoxLasso, (B) CoxSis and (C) CoxSisLassoAARIH2ZNF786AEBP1FOXG1INTS1GDNFCUTCSGCDCCM2IL17RCEIF3ACBLN1R2 = 0.338, Concordance = 0.687BYAP1TRAF3IP2EAF2ST5R2 = 0.375, Concordance = 0.696CSLC35D1ELOVL2CDCA7LSNTB1TELO2R2 = 0.515, Concordance = 0.747
Genes (21): DENND2B, TRAF3IP2, EAF2, CUTC, YAP1, ELOVL2, ARIH2, SLC35D1, IL17RC, INTS1, EIF3A, GDNF, FOXG1, CBLN1, ZNF786, CCM2, SGCD, AEBP1, SNTB1, CDCA7L, TELO2
